Paper: PMC11344068
Gene lists read by software from the paper's tables and supplementary files (Rummagene). Names were converted to human gene symbols, whatever the organism studied; row order is not kept.

Column: 41598_2024_Article_69998.nxml-Table_2-ID
Genes (5): ACOX1, ACSL1, ACSL3, CPT2, SLC27A2
